Source: Rummagene, which extracts columns of genes from supplementary tables. Genes are given as human symbols even where the study used another organism, and not in the table's order.

Genes (16): ARHGEF10, CTDP1, DMPK, DNMT1, DYNC1H1, ELP1, FIG4, IGHMBP2, INF2, LRSAM1, NEFL, PRX, SBF2, SEPTIN9, SETX, WNK1
Column: 1471-2350-14-125-S1.docx-1-Gene
Caption: identify the underlying genetic cause of this family, WES was performed for five members (I-**1**)  Additional file 1: Table S1Summary of exome sequencing data for 5 samples. Table S2. Polymorphic functionally significant variants in CMT-relevant genes  Click here for file

Paper: PMC4029087
